Paper: PMC7349507
Gene lists read by software from the paper's tables and supplementary files (Rummagene). Names were converted to human gene symbols, whatever the organism studied; row order is not kept.

Column: cells-09-01393.nxml--Gene
Caption: an iCycler Thermal Cycler with SYBR-Green Supermix (Bio-Rad, Hercules, CA, USA) and gene-specific oligonucleotides (**Table 1**)  Oligonucleotides used for study of the MIT copy numberα-tubulinβ-actinACTAANPBNPCOLIA2COLIIIA1GAPDHIL-18IRAGMYTPPDE5PKGPLBRELARGS2RhoAαSMATGF-β
Genes (10): ACTA1, GAPDH, IL18, IRAG1, NPPA, NPPB, PDE5A, PRKG1, RELA, RGS2
